Paper: PMC12257977
Gene lists read by software from the paper's tables and supplementary files (Rummagene). Names were converted to human gene symbols, whatever the organism studied; row order is not kept.

Column: DataSheet1.xlsx-Activation_Inhibition-prot2_name
Genes (55): MTOR, TXNRD2, BCL2, AKT1S1, MAP3K1, MAPK14, COX6C, CASP9, TP53, MAP1LC3A, MAP2K2, PIK3CD, PARP1, TRRAP, TGFB1, BID, MAPK1, CTSB, CYCS, DNAJB2, CASP2, AKT1, MAP2K1, CASP8, PRKACA, BAX, CASP7, STAT3, MAPK3, JUN, MAPK9, IGF1, GSK3B, EPHB2, BAK1, MAPK8, MGMT, CTNNB1, DIABLO, CASP4, ABCB1, EIF2AK3, CCND1, NFKB1, TMBIM4, NFE2L2, EIF2AK2, APAF1, COX7B, ATG5, MITF, ATF2, TLR3, PTPA, CASP3

Column: DataSheet1.xlsx-Gene_regulation-gene_name
Genes (128): MUC4, IL6, GADD45G, IL1A, PAX5, TOP2A, CCND1, FEN1, BMI1, HSPA5, PSMD9, CTNNB1, CDKN2B, VEGFA, POLE2, FN1, IL10, FLG, IRF1, TXN, PDGFRA, GADD45A, MAPK14, TWIST1, SLC1A2, SNAI1, CCL20, ABCC1, TIMP2, CXCL1, CDC6, SOCS1, NOS2, IRF2, DKK1, MMP3, TBX21, PPP1R15A, GPX1, DICER1, MYC, MUC1, NFKB1, MMP1, CXCL10, CASP2, CDKN2A, VCAM1, PDGFA, MUC3A, GAP43, CAT, CCL2, CCNB1, LCN2, DDIT3, AK1, MCL1, CASR, CDKN1A, BCL2L1, PCDH17, SOCS3, PIK3CA, CDC45, PRDM1, PTEN, PRRX2, IL12A, MT-CO2, SOX2, TIMP1, ATG5, CXCL8, PTGS2, MMP9, DCHS1, BATF2, SMURF2, TNFRSF10B, ICAM1, CDK6, TP53, SNAI2, CASP3, BCL6, BCL2, BCCIP, LORICRIN, S100A7, HSP90AA1, IFNG, IL27, BIRC5, CREBBP, CASP4, CDK4, ACTB, SPP1, TNF, CD44, JUN, IL23A, IRF4, STAT3, VIM, CXCR4, XIAP, CYP11B2, TNFSF10, NEUROD1, BECN1, MMP2, BAX, PHB1, PTGER4, ACTA2, CDH1, ABCB1, COL3A1, CASP7, CHUK, MCM10, IL20, IL12B, MAP3K2, FOXP3, LRP1

Column: DataSheet1.xlsx-Induced_protein_expression-prot2_name
Genes (204): RB1, PCNA, PTGS2, IFNB1, STAT3, CDK1, MCL1, NDRG1, AIFM1, VEGFC, BAD, KRT13, CD200, CYCS, MFN2, CD34, GZMB, HMGA1, CASP8, BECN1, MAPK7, MAP1LC3B, HDAC6, PIK3CA, AK1, HSPA5, BAX, CXCR4, FCGR3A, NOTCH1, FLG, XBP1, CCNE1, ITPR1, NFKB1, HSP90AA1, FAS, CDC25C, HLA-DRA, IL1A, CDK2, CD40, ITGAM, CFLAR, GADD45G, BCL6, MYC, CD86, CTNNB1, GSK3B, PTPA, TMEM41B, CAPN1, CCL20, PPP1R15A, CD44, HSPA4, TNFRSF10A, PTEN, MAPK9, CCNB1, KATNB1, ICAM1, MICB, TP53, BBC3, GADD45A, CHEK2, HES1, SNAI1, DICER1, ZEB1, BCL2L11, CASP7, MME, MAP3K1, MICA, CST3, CDH1, CASP9, CASP3, TNFRSF10B, XIAP, FADD, MT-CO2, EIF2AK2, NTRK2, VEGFD, SDC1, ATM, H2AX, KRT1, PECAM1, CHEK1, ATF4, JUN, LRP1, CD36, FZD1, CDKN1A, PARP1, ABCG2, SOD1, MAP1LC3A, KEAP1, MMP2, PSMC6, MMP14, TOP2A, IL17A, GRK6, MST1, SQSTM1, HBEGF, PSMD9, COL6A2, PIK3CD, BCL2L1, DKK1, DDIT3, GTF2H2, FASLG, TGFB1, PPP2R2A, VIM, RELA, OTC, CCL2, CD14, ITGB4, TWIST1, BCCIP, PTK2, CD83, MKI67, HSP90B1, ATG5, HIF1A, NOS2, KRT14, PRDM1, TRADD, CCND1, KRT5, PIK3R1, PRF1, DEFB4A, IFNG, TNFSF10, ACTA2, TNFRSF1A, MMP3, BIRC2, PAK1, IL6, EP300, CASP12, MAPK3, MAPK14, PDGFB, GSS, SOX2, BAK1, EIF2AK3, EIF4G1, LORICRIN, KRT4, ILK, CDKN1B, ABCB1, MVD, MAPK8, SF3B1, MMP9, BMI1, CXCL8, LYVE1, AKT1, TXNRD1, BCL2, CHAF1B, BIRC5, SOD2, CD1A, IL12A, CD80, SOCS3, APC, TXN, EIF4EBP1, TNF, VEGFA, ESR1, PROM1, ERN1, ITGA2B, BSG, SNAI2, MAPK1, EIF2S1, PMAIP1, GPX1, ABCC1, PTPRC

Column: DataSheet1.xlsx-Enzyme_catalysis-prot_name
Genes (46): MAPK14, BCL2, EIF4E, MAPK1, SOAT1, RPS6KB1, MAPK9, PSMC6, JAK1, ATM, AKT1, GSK3B, STAT1, EIF2AK2, H2AX, STAT3, EIF2AK3, CTNNB1, CXCR4, GTF2H2, TP53, ATF4, EIF2S1, MAPK10, CDK1, PTK2, ACTB, PIK3CD, EIF2A, EGFR, PRKAA1, CDC25C, ABCB1, CDC25A, MAPK8, MAPK3, AKT1S1, HSPB1, EIF4G1, PIK3CA, JUN, MTOR, RPS6, CASP3, BAD, RB1

Column: DataSheet1.xlsx-Molecular_association-prot2_name
Genes (12): EIF2AK2, AIFM1, KEAP1, TMBIM4, IKBKG, NDUFA13, EGFR, HSPA5, TRAF2, TRADD, BECN1, HLA-C

Column: DataSheet1.xlsx-Transport-prot_name
Genes (9): STAT3, TP53, HLA-C, CTNNB1, STAT1, AIFM1, NFE2L2, NDUFA13, CYCS
